Gene lists read by software from the paper's tables and supplementary files (Rummagene). Names were converted to human gene symbols, whatever the organism studied; row order is not kept.

Genes (27): MUC2 OCLN CLDN1 NFE2L2 GAPDH IL6 GCLC IL10 GPX4 CTNNB1 VIL1 BMI1 TGFB1 SOD2 TLR4 RELA TJP1 MUC4 KEAP1 TNF HMOX1 TCF4 PCNA LGR5 IL1B CCND1 NQO1
Column: 40104_2025_1244_MOESM1_ESM.docx-1-Gene_namea

Paper: PMC12359926
